Paper: PMC4057222
Source: Rummagene, which extracts columns of genes from supplementary tables. Genes are given as human symbols even where the study used another organism, and not in the table's order.

Column: pone.0099671.s001.xlsx-t_test_fc_2_0_txt-Symbol
Caption: The supplemental gene list (**File S1**)  Describes information of 107 genes with fc>2.0 differences that were significantly different in single gene expression corrected for multiple testing (p<0.05) between CD177neg and CD177high+bimodal populations in the microarray study. (XLSX)  Click here for additional data file
Genes (103): ACTRT1, ALCAM, ANKRD44, ARHGAP17, ARID4A, ATP6V1E2, BLTP3B, BTBD1, C19orf12, C8orf34, CBLB, CBX8, CDK5RAP2, CEP43, CHCHD4, CSNK1E, DCX, DDX1, DMD, DNAJB9, DRG2, ELP2, EPSTI1, ERLIN1, ESYT2, EXOG, FBN2, FCGBP, FEN1, FTSJ1, FXYD5, G0S2, GBP1, GBP5, GIMAP2, GPR132, H2AC18, H2AC20, H2AC8, H2AJ, H2BC21, IFIT5, LAT, LHFPL2, LPCAT4, LYPLA2, MAK, MLH3, MME, MS4A6A, MYH4, NAXE, NFATC1, NKIRAS1, NUP133, OAS2, P2RY10, PDS5A, PLPP6, PML, PPP2R2D, PRPF38A, PTCD1, PTCRA, PYGB, QSOX2, RAX2, RBM12B, RBM7, RER1, RFX3, RHOC, RNF122, RNF135, RPUSD3, RSAD2, SERINC3, SLA, SLC35D2, SLC4A7, SLC7A6, SPATS1, SPIN1, SRSF8, STAMBPL1, STEEP1, TIAL1, TMEM62, TP53I11, TRAK1, TRIM68, TRMT10C, USP21, USP25, USPL1, WDR46, XAF1, XIAP, ZEB2, ZNF266, ZNF296, ZNF660, ZNF76
